Paper: PMC11638205
Gene lists read by software from the paper's tables and supplementary files (Rummagene). Names were converted to human gene symbols, whatever the organism studied; row order is not kept.

Column: fimmu-15-1449397.nxml-Table_1-Protein
Genes (8): SOCS3, SOCS2, SOCS1, SOCS7, SOCS6, SOCS4, SOCS5, CISH

Column: DataSheet1.docx-0-SOCS_Family_Member
Genes (6): SOCS1, SOCS6, SOCS3, SOCS4, SOCS5, SOCS2
